Gene lists read by software from the paper's tables and supplementary files (Rummagene). Names were converted to human gene symbols, whatever the organism studied; row order is not kept.

Genes (9): A2M, C1R, CCL4L2, CD9, CXCL3, EGR2, PTGR1, SIRPB1, TNFAIP3
Column: main.nxml--Gene_name
Caption: inflammation or immune response whereas this bias was not seen in the Sahiwal MΦ (**Table 1**)  Top fold difference in gene expression in uninfected MΦ from the Holstein (H) and Sahiwal (S) breed as measured by transcriptome analysis with a MΦ enriched cDNA microarray (FDR < 0.05)SIRPB1cA2MCXCL3LTB4DHcCD9CCL4L2EGR2Unknown 1eDQAcC1RTNFAIP3

Genes (8): AOX1, CR2, FCAR, FN1, FOLR2, GPR155, LRRK2, MED1
Column: main.nxml--Gene_name_1

Paper: PMC7112524
